Paper: PMC10547255
Gene lists read by software from the paper's tables and supplementary files (Rummagene). Names were converted to human gene symbols, whatever the organism studied; row order is not kept.

Column: Supplemental_Table_S4.xlsx-LINE_L2-KZFP
Caption: for assessing the quality of a ChIP, rather than the absolute peak number (see **Supplemental Fig. S4C**)
Genes (46): ZNF3, ZNF205, ZNF263, ZNF317, ZNF528, ZNF436, ZNF680, ZKSCAN8, ZKSCAN1, ZNF189, ZNF723, ZNF140, ZNF440, ZNF454, ZNF534, ZNF41, ZNF485, ZNF33A, ZNF77, ZNF792, ZNF662, ZNF26, ZKSCAN5, ZNF175, ZNF214, ZNF777, ZNF224, ZNF250, ZNF582, ZNF585A, ZNF716, ZNF334, ZNF479, ZNF705A, ZNF493, ZNF184, ZNF134, ZNF606, ZNF667, ZNF671, PRDM9, ZNF677, ZFP69B, ZNF257, ZNF300, ZNF823

Column: Supplemental_Table_S4.xlsx-DNA_transposons-KZFP
Caption: for assessing the quality of a ChIP, rather than the absolute peak number (see **Supplemental Fig. S4C**)
Genes (76): ZNF334, PRDM9, ZNF394, ZNF85, ZKSCAN4, ZNF350, ZNF33A, ZNF382, ZNF479, ZNF222, ZNF445, ZNF765, ZFP69B, ZNF248, ZNF667, ZNF37A, ZFP57, ZNF597, ZNF554, ZKSCAN3, ZNF483, ZNF175, ZNF616, ZKSCAN5, ZNF34, ZNF605, ZNF793, ZNF610, ZNF211, ZNF287, ZNF606, ZNF320, ZNF627, ZNF317, ZNF324, ZKSCAN1, ZNF75D, ZNF599, ZNF680, ZNF41, ZNF766, ZNF823, ZNF528, ZNF23, ZNF285, ZNF701, ZNF12, ZIK1, ZNF585B, ZNF716, ZNF485, ZNF440, ZNF723, ZNF101, ZNF2, ZNF707, ZNF180, ZNF669, ZNF558, ZNF563, ZNF549, ZNF283, ZNF324B, ZNF799, ZNF140, ZNF300, ZNF18, ZNF169, ZNF133, ZIM3, ZNF534, ZNF230, ZNF436, ZNF547, ZNF510, ZNF736

Column: Supplemental_Table_S4.xlsx-LTR_ERVL-KZFP
Caption: for assessing the quality of a ChIP, rather than the absolute peak number (see **Supplemental Fig. S4C**)
Genes (114): ZNF273, ZNF596, ZNF184, ZNF320, ZNF559, ZNF547, ZNF613, ZNF263, ZNF419, ZIM3, ZNF667, ZNF573, ZNF679, ZFP82, ZNF680, ZNF582, ZNF671, ZNF7, ZNF140, ZNF563, ZNF823, ZNF682, ZFP1, ZNF134, ZNF324, ZNF17, ZNF554, ZNF222, ZNF736, ZNF891, ZNF878, ZNF34, ZNF440, ZNF266, ZNF684, ZNF254, ZNF483, ZFP69B, ZNF30, ZKSCAN8, ZFP57, ZNF786, ZNF75D, ZNF418, ZNF490, ZFP69, ZNF549, ZNF766, ZNF780B, ZNF425, PRDM9, ZNF331, ZNF283, ZNF302, ZNF33B, ZNF382, ZNF705D, ZNF708, ZNF606, ZNF334, ZNF41, ZNF132, ZNF600, ZNF595, ZNF789, ZNF669, ZNF597, ZNF251, ZNF566, ZNF189, ZNF317, ZNF778, ZNF587, ZNF33A, ZNF699, ZNF567, ZNF90, ZNF28, ZNF141, ZNF224, ZNF705A, ZNF8, ZNF705B, ZNF257, ZNF534, ZNF707, ZNF18, ZNF12, ZNF514, ZNF431, ZNF808, ZNF506, ZNF586, ZNF530, ZNF136, ZNF350, ZNF429, ZNF723, ZNF264, ZNF485, ZNF157, ZNF479, ZNF793, ZNF790, ZKSCAN1, ZNF792, ZNF461, ZNF701, ZNF677, ZNF528, ZNF564, ZNF615, ZNF230, ZNF37A

Column: Supplemental_Table_S4.xlsx-LTR_ERVL-MaLR-KZFP
Caption: for assessing the quality of a ChIP, rather than the absolute peak number (see **Supplemental Fig. S4C**)
Genes (115): ZNF766, ZNF317, ZNF468, ZNF548, ZNF577, ZNF75D, ZNF169, ZNF566, ZNF350, ZNF283, ZNF324, PRDM9, ZNF543, RBAK, ZNF527, ZNF582, ZNF723, ZNF707, ZNF30, ZNF436, ZNF695, ZNF479, ZNF140, ZNF701, ZNF786, ZNF705A, ZNF669, ZNF708, ZNF778, ZNF597, ZNF596, ZNF100, ZNF181, ZFP69, ZNF547, ZNF224, ZNF605, ZNF382, ZNF184, ZNF134, ZNF534, ZNF679, ZNF584, ZFP69B, ZIM3, ZNF836, ZNF558, ZNF264, ZNF606, ZNF841, ZNF554, ZNF266, ZNF621, ZNF175, ZNF671, ZNF454, ZNF506, ZNF730, ZNF320, ZNF765, ZNF736, ZNF530, ZNF383, ZKSCAN5, ZNF26, ZNF430, ZNF331, ZNF135, ZNF805, ZNF418, ZNF564, ZNF549, ZNF230, ZNF226, ZNF480, ZNF420, ZNF304, ZNF189, ZNF490, ZNF846, ZNF586, ZNF334, ZNF34, ZNF461, ZNF793, ZNF677, ZNF267, ZNF680, ZNF10, ZNF705D, ZNF257, ZNF682, ZNF705B, ZNF667, ZNF251, ZNF157, ZNF789, ZNF141, ZFP57, ZNF674, ZNF214, ZNF41, ZNF12, ZNF772, ZNF92, ZNF28, ZNF485, ZNF776, ZNF234, ZNF425, ZNF675, ZNF573, ZNF823, ZNF33A, ZNF2

Column: Supplemental_Table_S4.xlsx-LINE_L1-KZFP
Caption: for assessing the quality of a ChIP, rather than the absolute peak number (see **Supplemental Fig. S4C**)
Genes (132): ZNF264, ZNF175, ZNF582, ZNF470, ZNF331, ZNF677, ZNF669, ZNF680, ZNF225, ZNF440, ZNF324, ZFP82, ZFP90, ZNF136, ZNF614, ZNF782, ZNF705A, ZNF133, ZNF248, ZNF75D, ZFP30, PRDM9, ZNF569, ZNF791, ZFP69, ZNF793, ZKSCAN8, ZNF679, ZNF490, ZNF786, ZNF334, ZNF251, ZNF705D, ZNF595, ZNF222, ZNF479, ZNF197, ZNF765, ZNF26, ZNF7, ZNF605, ZNF263, ZNF93, ZNF705B, ZNF224, ZNF708, ZIM3, ZNF528, ZNF41, ZNF354B, ZNF823, ZNF433, ZNF484, ZNF792, ZNF454, ZNF777, ZNF45, ZNF354A, ZNF485, ZNF141, ZNF320, ZFP1, ZNF250, ZNF354C, ZNF84, ZNF300, ZNF429, ZNF626, ZNF18, ZNF81, ZNF235, ZNF570, ZNF558, ZNF17, ZNF480, ZNF879, ZNF90, ZNF665, ZNF34, ZNF583, ZNF547, ZNF160, ZNF205, ZNF230, ZNF585B, ZNF140, ZFP14, ZNF223, ZNF584, ZNF615, ZNF134, ZNF432, ZNF723, ZNF563, ZNF554, ZNF577, ZNF671, ZNF606, ZNF184, ZNF674, ZNF10, ZNF567, ZFP69B, ZNF425, ZNF471, ZNF880, ZNF529, ZNF766, ZNF649, ZNF317, ZNF350, ZNF33A, ZNF625, ZNF549, ZNF613, ZNF287, ZIK1, ZNF43, ZNF74, ZNF85, ZNF283, ZNF701, ZNF337, ZNF394, ZNF2, ZNF382, ZNF154, ZNF585A, ZNF630, ZNF253, ZNF211, ZNF8

Column: Supplemental_Table_S4.xlsx-SINE_Alu-KZFP
Caption: for assessing the quality of a ChIP, rather than the absolute peak number (see **Supplemental Fig. S4C**)
Genes (55): ZNF445, ZNF136, ZNF605, ZNF674, ZNF77, ZFP90, ZNF263, ZNF224, ZNF823, ZNF778, ZNF429, ZNF555, ZNF460, ZNF283, ZNF585A, ZNF3, ZNF573, ZNF90, ZNF436, ZFP57, ZNF506, ZNF18, ZNF81, ZNF786, ZNF382, ZNF394, ZNF300, ZKSCAN2, ZFP69B, ZNF264, ZNF461, ZNF630, ZNF675, ZKSCAN7, ZNF30, ZNF695, ZNF606, ZNF398, ZNF441, PRDM9, ZNF519, ZNF554, ZNF334, ZNF257, ZNF777, ZNF140, ZNF676, ZNF101, ZNF135, ZNF251, ZNF616, ZNF284, ZNF287, ZNF846, ZNF222

Column: Supplemental_Table_S4.xlsx-LTR_ERV1-KZFP
Caption: for assessing the quality of a ChIP, rather than the absolute peak number (see **Supplemental Fig. S4C**)
Genes (170): ZNF746, ZNF850, ZNF100, ZNF101, ZNF680, ZFP82, ZNF596, ZNF133, ZNF468, ZNF382, ZNF530, ZNF485, ZNF606, ZNF708, ZNF677, ZNF510, ZNF141, ZNF222, ZNF202, ZNF320, ZNF597, ZNF479, ZNF799, ZNF211, ZNF445, ZNF780B, ZNF441, ZNF671, ZNF587, ZNF493, ZNF562, ZNF559, ZNF30, ZNF34, ZNF585A, ZNF586, ZNF461, ZKSCAN5, ZNF792, ZNF454, ZNF302, ZNF492, ZNF486, ZNF600, ZNF554, ZKSCAN1, ZNF561, ZNF420, ZNF528, ZNF728, ZNF679, ZNF287, ZNF716, ZNF425, ZNF257, ZNF823, ZNF354C, ZNF134, ZNF431, ZNF212, ZNF331, ZNF75D, ZNF676, ZNF549, ZNF765, ZNF480, ZNF563, ZNF300, ZNF283, ZNF669, ZNF157, ZNF442, ZNF681, ZNF264, ZNF506, ZNF878, ZNF705B, ZFP69, ZNF682, ZNF394, ZNF766, ZNF90, ZNF85, ZNF136, ZNF251, ZNF607, ZNF730, ZNF701, ZNF736, ZNF813, ZNF616, ZNF780A, ZNF595, ZNF77, ZNF707, ZNF786, ZNF347, ZNF675, ZNF723, ZNF556, ZNF790, ZNF28, ZNF626, ZFP1, ZNF419, ZNF534, ZNF37A, ZNF57, ZFP57, ZNF230, ZNF140, ZNF808, ZNF582, ZNF334, ZNF490, ZNF624, ZNF649, ZNF547, ZNF845, ZNF440, ZNF726, ZNF324, ZNF667, ZNF684, ZNF254, ZNF749, ZNF2, ZNF705D, ZNF569, ZIM3, ZNF436, ZNF705A, ZNF605, ZNF573, ZNF124, ZNF12, ZNF747, ZNF519, ZNF224, ZNF263, ZNF789, ZNF625, ZNF793, ZNF154, ZNF7, ZNF184, ZNF350, ZNF544, ZNF567, ZNF778, ZNF317, ZNF695, ZNF417, ZKSCAN8, ZNF43, ZNF558, ZNF169, ZNF273, ZNF670, ZNF429, ZNF33A, PRDM9, ZNF41, ZNF8, ZNF418, ZNF93, ZNF641, ZFP69B, ZNF215, ZNF18

Column: Supplemental_Table_S4.xlsx-LTR_ERVK-KZFP
Caption: for assessing the quality of a ChIP, rather than the absolute peak number (see **Supplemental Fig. S4C**)
Genes (106): ZNF586, ZNF549, ZNF485, ZNF799, ZNF317, ZNF230, ZNF2, ZNF429, ZKSCAN8, ZNF224, ZNF674, ZNF732, ZNF878, ZNF8, ZNF679, ZFP57, ZNF600, ZNF34, ZNF761, ZNF33A, ZNF254, ZNF808, ZNF677, ZNF605, ZNF880, ZNF587, ZNF28, ZNF528, ZNF324, ZNF723, ZKSCAN5, ZNF525, ZNF626, ZNF445, ZNF419, ZNF793, ZNF18, ZFP82, ZNF749, ZNF251, ZNF669, ZNF264, RBAK, ZNF714, ZNF124, ZNF433, ZNF547, ZNF684, ZNF595, ZNF257, ZNF778, ZNF69, ZFP1, ZNF737, ZNF41, ZNF253, ZNF141, ZNF17, ZNF101, ZNF283, ZNF140, ZNF425, ZNF134, ZNF534, PRDM9, ZNF585A, ZNF736, ZNF792, ZNF93, ZNF708, ZNF133, ZNF606, ZNF780A, ZNF266, ZNF417, ZNF479, ZNF382, ZNF596, ZNF680, ZNF331, ZNF418, ZNF573, ZNF468, ZNF454, ZNF667, ZNF222, ZNF443, ZNF440, ZNF506, ZNF12, ZNF578, ZNF320, ZNF7, ZNF701, ZNF37A, ZNF727, ZNF611, ZIM3, ZNF695, ZNF705A, ZNF30, ZNF554, ZNF552, ZNF891, ZNF184, ZNF563

Column: Supplemental_Table_S4.xlsx-Retroposon_SVA-KZFP
Caption: for assessing the quality of a ChIP, rather than the absolute peak number (see **Supplemental Fig. S4C**)
Genes (52): ZNF33A, ZNF641, ZNF587B, ZNF202, ZNF30, ZNF736, ZNF705D, ZNF705A, ZNF558, ZNF28, ZNF597, ZNF573, ZNF780A, ZNF140, ZKSCAN5, ZNF528, ZNF155, ZNF554, ZNF723, ZNF747, ZNF852, ZNF605, ZNF57, ZNF878, ZNF256, ZNF624, ZNF282, ZNF90, ZNF14, ZNF500, ZNF347, ZNF415, ZNF436, ZNF468, ZFP57, ZNF263, ZNF227, ZNF705B, ZNF611, ZNF264, ZNF556, ZNF813, ZNF136, ZNF461, ZNF649, ZNF746, ZNF257, ZNF334, ZNF41, ZNF519, ZNF141, ZNF215

Column: Supplemental_Table_S2.xlsx-Table_S2-Name
Caption: three cases, whereas transduction yielded no or little protein in another 23 (Fig. 4; **Supplemental Table S2**)
Genes (375): ZNF546, ZNF234, ZNF717, ZNF585B, ZNF555, ZNF681, ZNF735, ZNF763, ZNF667, ZIK1, ZNF783, ZNF83, ZNF484, ZNF7, ZNF226, ZNF805, ZNF528, ZNF679, ZNF473, ZNF334, ZNF705A, ZNF426, ZNF101, ZNF184, ZNF655, ZNF850, ZNF214, ZNF791, ZNF17, ZNF527, ZNF624, ZNF317, ZNF431, ZNF208, ZNF117, ZNF441, ZNF189, ZNF493, ZNF677, ZNF256, ZNF773, ZNF33A, ZNF227, ZNF596, ZNF485, ZNF470, ZNF480, ZNF705B, ZNF251, ZNF230, ZNF595, ZNF891, ZNF569, ZNF114, ZNF578, ZNF44, ZNF107, ZNF154, ZNF283, ZNF264, ZNF19, ZNF529, ZNF517, ZNF552, ZNF684, ZNF483, KRABD5, ZNF81, ZNF181, ZNF71, ZNF382, ZNF12, ZNF157, ZNF124, ZNF215, ZNF85, ZNF420, ZNF195, ZNF3, ZNF726, ZNF573, ZNF37A, ZNF589, ZNF253, ZNF41, ZNF705G, ZNF141, ZNF586, ZNF250, ZNF180, ZNF688, ZNF224, ZNF675, ZNF14, ZNF583, ZNF443, ZNF445, ZNF98, ZNF225, ZNF793, ZNF222, ZFP14, ZNF649, ZNF75A, ZNF519, ZNF432, ZNF584, ZNF275, ZNF205, ZNF619, ZNF436, ZKSCAN7, ZNF607, ZNF91, ZKSCAN2, ZNF550, ZNF300, KRABD4, ZKSCAN5, ZFP82, RBAK, ZNF235, PRDM9, ZNF547, ZNF337, ZNF567, ZNF324B, ZNF782, ZNF627, ZNF678, ZNF354B, ZFP2, ZNF738, ZNF136, ZNF248, ZNF202, ZNF343, ZNF354A, ZNF600, ZNF777, ZNF730, ZNF776, ZNF398, ZNF28, ZNF852, ZNF506, ZNF221, ZNF597, ZKSCAN4, ZNF778, ZNF268, ZNF689, ZFP1, ZNF780A, ZNF90, ZNF274, ZFP90, ZNF614, ZNF429, ZNF790, ZNF746, ZNF446, ZNF888, ZNF747, ZNF540, ZNF84, ZNF233, ZFP92, ZNF708, ZNF560, ZNF69, ZNF845, ZNF282, ZNF439, ZNF716, ZNF433, ZNF544, ZNF479, ZNF709, ZNF77, ZNF562, ZNF789, ZNF394, ZNF615, ZNF799, ZNF133, ZNF132, ZNF140, ZNF727, ZNF836, ZNF841, ZNF568, ZNF347, ZNF316, ZNF792, ZNF112, ZNF761, ZNF700, ZNF266, ZNF587, ZNF766, ZNF169, ZNF425, ZNF587B, ZNF430, ZNF721, ZIM2, ZNF177, ZNF197, ZNF273, ZFP30, ZNF582, ZNF658, ZNF486, ZNF676, ZNF557, ZNF284, ZNF714, ZNF525, ZNF302, ZNF626, ZNF786, ZNF99, ZNF311, ZNF75D, PRDM7, ZNF534, ZNF875, ZNF732, ZNF514, ZNF135, ZNF175, ZNF490, ZNF613, ZNF554, ZNF674, ZNF257, ZNF530, ZNF729, ZNF416, ZNF641, ZNF713, ZNF551, ZNF213, ZNF134, ZNF442, ZNF223, ZNF749, ZNF669, ZNF765, ZNF25, ZNF814, ZNF680, ZNF417, ZNF682, ZNF345, ZNF333, ZNF585A, ZNF561, ZNF440, ZNF461, ZNF500, ZNF419, ZNF563, ZNF736, ZNF543, ZNF468, ZNF701, ZNF705D, ZKSCAN8, ZKSCAN3, ZNF606, ZNF510, ZNF549, ZNF415, ZNF611, ZNF737, ZNF616, ZNF454, ZNF33B, ZNF559, ZNF418, ZNF93, ZNF548, ZNF229, ZNF620, ZNF823, ZNF780B, ZNF577, ZNF66, ZNF570, ZNF610, ZNF487, ZNF630, ZNF45, ZNF20, ZNF599, ZNF846, ZFP69B, ZNF707, ZKSCAN1, ZNF879, ZNF74, ZNF556, ZNF34, ZNF320, ZNF558, ZNF565, ZNF331, ZNF304, ZNF844, ZFP57, ZNF878, ZNF211, ZNF785, ZNF671, ZNF404, ZNF212, ZNF324, ZNF10, ZNF718, ZNF30, ZNF808, ZNF471, ZIM3, ZNF57, ZNF813, ZNF8, ZNF723, ZNF239, ZNF182, ZNF138, ZNF263, ZNF665, ZFP69, ZNF92, ZNF287, ZNF564, ZNF285, ZNF621, ZNF286A, ZNF491, ZFP28, ZNF23, ZNF625, ZNF605, ZNF383, ZNF26, ZNF764, ZNF816, ZNF670, ZNF18, ZNF155, ZNF880, ZNF695, ZNF571, ZNF267, ZNF460, ZFP37, ZNF492, ZNF728, ZNF724, ZNF829, ZNF699, ZNF2, ZNF860, ZNF160, ZNF354C, ZNF100, ZNF43, ZNF350, ZNF254, ZNF772, ZNF566, ZNF662

Column: Supplemental_Table_S2.xlsx-Table_S2-Ensembl_gene_id
Caption: three cases, whereas transduction yielded no or little protein in another 23 (Fig. 4; **Supplemental Table S2**)
Genes (373): ZNF248, ZNF230, ZNF721, ZNF443, ZNF577, ZNF205, ZNF45, ZNF677, ZNF69, ZNF546, ZNF662, ZNF479, RBAK, ZNF324, ZNF223, ZNF783, ZNF525, ZNF417, ZNF658, ZKSCAN7, ZNF141, ZNF337, ZNF404, ZNF570, ZNF707, ZNF726, ZIM3, ZNF517, ZNF486, ZNF214, ZNF28, ZNF91, ZNF667, ZKSCAN8, ZNF77, ZNF584, ZNF514, ZNF425, ZNF891, ZNF491, ZNF439, ZNF716, ZNF600, ZNF777, ZNF287, ZNF735, ZNF189, ZNF221, ZNF675, ZNF878, ZNF728, ZNF669, ZNF761, ZNF738, ZNF671, ZNF483, ZNF684, ZNF789, ZNF528, ZNF226, ZNF114, ZNF776, ZNF552, ZNF320, ZNF23, ZNF331, ZFP28, ZNF487, ZNF764, ZNF773, ZNF596, ZNF354A, ZNF782, ZNF823, ZNF2, ZNF90, ZNF534, ZNF565, ZNF37A, ZNF841, ZNF470, ZNF224, ZNF729, ZNF791, ZNF420, ZNF136, ZNF557, ZNF81, ZNF354C, ZNF571, ZNF282, ZNF433, ZNF597, ZNF860, ZNF621, ZNF785, ZNF383, ZNF566, ZNF140, ZNF568, ZNF426, ZNF700, ZNF519, ZFP14, ZNF264, ZNF888, ZNF543, ZNF544, ZNF556, ZFP92, ZFP57, ZNF473, ZNF85, ZNF445, ZNF808, ZNF17, ZNF578, ZNF441, ZNF829, ZNF670, ZNF701, ZNF587B, ZFP37, ZNF625, ZNF267, ZNF730, ZNF778, ZNF717, ZNF324B, ZNF107, ZNF284, ZFP69, ZNF805, ZNF98, ZNF208, ZNF124, ZFP69B, ZNF746, ZNF615, ZNF429, ZNF432, ZNF215, ZNF723, ZNF416, ZNF202, PRDM7, ZNF616, ZNF772, ZNF33B, ZNF460, ZNF19, ZNF75A, ZNF630, ZNF627, ZNF708, ZNF492, ZNF93, ZNF682, ZNF436, ZNF311, ZNF816, ZNF705D, ZNF283, ZNF273, ZNF394, ZNF736, ZNF583, ZNF354B, ZNF304, ZNF766, ZNF227, ZNF749, ZNF195, ZNF454, ZNF18, ZNF674, ZNF485, ZNF724, ZNF564, ZNF559, ZNF589, ZNF256, ZNF66, ZNF266, ZNF74, ZNF138, ZNF540, ZNF555, ZNF530, ZNF493, ZNF300, ZNF84, ZNF607, ZNF527, ZNF181, ZNF500, ZNF180, ZNF57, ZNF184, ZNF595, ZNF334, ZNF350, ZNF611, ZNF718, ZNF442, ZNF586, ZNF157, ZNF101, ZNF471, ZNF419, ZNF177, ZNF41, ZNF582, ZNF510, ZNF211, ZKSCAN1, ZNF333, ZNF560, ZNF14, ZNF585A, ZNF286A, ZNF680, ZNF624, ZNF71, ZNF257, ZNF786, ZNF446, ZNF620, ZNF415, ZNF678, ZNF737, ZNF846, ZFP1, ZNF879, ZNF626, ZNF790, ZIM2, ZFP2, KRABD4, ZNF585B, ZNF850, ZNF799, ZNF233, ZNF274, ZNF430, ZNF253, ZNF563, PRDM9, ZNF75D, ZKSCAN3, ZNF234, ZNF649, ZNF567, ZNF26, ZNF175, ZNF763, ZNF619, ZNF135, ZNF20, ZNF681, ZNF418, ZNF587, ZNF655, ZNF484, ZNF610, ZNF229, ZNF10, ZNF169, ZNF793, ZNF765, ZNF813, ZNF792, ZNF254, ZNF550, ZIK1, ZNF12, ZNF275, ZNF398, ZNF676, ZNF705B, ZNF549, ZNF302, ZNF551, ZNF92, ZNF561, ZNF8, ZNF529, ZNF112, ZNF345, ZNF3, ZNF182, ZNF852, ZNF548, ZNF235, ZNF44, ZNF689, ZNF688, ZNF614, ZNF155, ZNF251, ZNF7, ZNF490, ZNF562, ZNF347, ZNF100, ZNF506, ZNF440, ZNF814, ZNF317, ZNF727, ZNF713, ZNF714, ZNF132, ZNF222, ZNF382, ZFP82, ZNF213, ZNF239, ZNF480, ZNF83, ZNF461, ZNF836, ZNF573, ZNF343, ZNF34, ZNF285, ZNF705G, ZNF154, ZNF569, ZNF558, ZNF263, ZNF25, ZKSCAN2, ZNF679, ZFP90, ZNF780B, ZNF605, ZNF747, ZFP30, ZKSCAN5, ZNF845, ZNF554, ZNF599, ZNF431, ZNF99, ZNF268, ZNF197, ZNF134, ZNF33A, ZNF665, ZNF844, ZNF613, ZNF705A, ZNF160, ZNF225, ZNF30, ZNF43, ZNF641, ZNF780A, ZNF880, ZNF468, ZNF250, ZKSCAN4, ZNF212, ZNF547, ZNF695, ZNF133, ZNF875, ZNF709, ZNF316, ZNF606, ZNF732, ZNF699

Column: Supplemental_Table_S1.xlsx-human_KZFPs-assigned_gene
Caption: groups of transcription factors encoded by tetrapods, with 378 protein-coding representatives in human alone (**Supplemental Table S1**)
Genes (376): ZNF569, ZNF221, ZNF714, ZNF343, ZNF354A, ZNF671, ZFP2, ZNF81, ZNF160, ZNF614, ZNF483, ZNF620, ZNF8, ZNF213, ZNF597, ZNF585B, ZFP37, ZNF658, ZNF841, ZKSCAN3, PRDM9, ZNF283, ZFP92, ZNF600, ZNF212, ZNF354B, ZKSCAN5, ZNF606, ZNF776, ZNF730, ZNF561, ZNF99, ZNF630, ZNF157, ZNF230, ZNF101, ZNF26, ZNF229, ZNF808, ZNF772, ZNF202, ZNF394, ZFP30, ZNF816, ZNF527, ZNF268, ZNF735, ZNF471, ZNF852, ZNF12, ZNF584, ZNF133, ZKSCAN4, ZNF878, ZNF613, ZNF723, ZNF107, ZNF567, ZNF334, ZNF225, ZNF43, ZNF546, ZNF626, ZNF287, ZNF251, ZNF585A, ZNF71, ZNF302, ZNF519, ZNF678, ZNF264, ZNF208, ZNF681, ZFP69, ZNF675, ZNF589, ZNF596, ZNF44, ZNF547, ZNF214, ZNF599, ZNF429, ZNF695, ZNF274, ZNF563, ZNF436, ZNF765, ZNF34, ZNF684, ZNF415, ZNF419, ZNF514, ZNF7, ZNF211, ZNF543, ZNF114, ZNF205, ZNF689, ZNF805, ZNF248, ZNF10, ZNF595, ZNF492, ZIK1, ZNF98, ZNF780A, ZNF583, ZNF445, ZNF136, ZNF460, ZNF490, ZNF729, ZNF317, ZKSCAN7, ZNF641, ZNF345, ZNF491, ZNF300, ZNF84, ZNF77, ZNF670, KRABD5, ZNF557, ZNF74, ZNF331, ZNF605, ZNF564, ZNF544, ZNF679, ZNF565, ZNF57, ZNF766, ZNF257, ZNF337, ZNF786, ZNF500, ZNF227, ZNF727, ZNF529, ZNF836, ZNF813, ZNF528, ZIM2, ZNF746, ZNF425, ZNF250, ZNF777, ZNF705G, ZNF717, ZNF25, ZNF721, ZNF222, ZNF707, ZNF738, ZNF705D, ZNF701, ZNF785, ZNF814, ZNF506, ZNF23, ZNF789, ZNF560, ZNF440, ZNF517, ZNF37A, ZNF573, ZNF577, ZNF699, ZNF324, ZNF273, ZNF676, ZNF844, ZNF417, ZNF534, ZNF418, ZNF316, ZNF441, ZNF582, ZNF83, ZNF749, ZNF667, ZNF442, ZNF182, ZNF3, ZNF263, ZNF253, ZNF416, ZNF66, ZNF18, ZNF226, ZNF559, ZNF718, ZNF177, ZNF430, ZNF493, ZNF461, ZNF233, ZNF320, ZNF705B, ZNF75D, ZNF17, ZNF688, ZNF665, ZNF85, ZNF566, ZNF662, ZNF19, ZNF570, ZNF552, ZNF304, ZNF845, ZNF823, ZNF850, ZNF266, ZNF282, ZNF350, RBAK, ZNF181, ZNF747, ZNF30, ZNF554, ZNF275, ZNF75A, ZNF829, ZNF224, ZNF778, ZNF432, ZNF135, ZNF669, ZNF709, ZNF764, ZNF619, ZFP28, ZNF33A, ZNF558, ZFP69B, ZNF285, ZNF550, ZNF480, ZNF551, ZNF479, ZNF333, ZNF20, ZNF880, ZNF736, ZNF846, ZNF235, ZNF239, ZNF763, ZNF117, ZNF875, ZNF860, ZKSCAN2, ZNF568, ZNF610, ZNF780B, ZNF708, ZNF700, ZNF33B, ZNF324B, ZNF45, ZNF525, ZFP82, ZNF782, ZNF398, ZNF426, ZNF90, ZNF793, ZNF454, ZNF621, ZNF655, ZNF468, ZNF14, ZNF728, ZNF680, ZNF705A, ZNF549, ZNF616, ZNF92, ZNF487, ZNF311, ZNF540, ZNF587B, ZNF530, ZNF433, ZNF28, ZNF93, ZNF154, ZNF624, ZNF555, ZNF124, ZNF716, ZNF431, ZNF134, ZNF41, ZNF486, ZNF713, ZFP90, ZNF189, ZNF726, ZNF169, ZNF254, ZNF783, ZNF443, ZNF473, ZNF649, ZNF2, ZNF155, ZNF791, ZNF69, ZNF773, ZNF138, ZNF879, ZNF470, ZKSCAN8, ZNF267, ZNF485, ZNF354C, ZNF404, ZNF792, ZNF484, ZFP14, ZNF556, ZNF91, KRABD4, ZNF284, ZNF674, ZNF790, ZNF761, ZNF256, ZNF197, ZNF175, ZNF100, ZNF587, ZNF141, ZNF611, ZNF510, ZNF625, ZNF132, ZNF562, ZNF732, ZNF737, ZNF891, ZIM3, ZNF420, ZNF184, ZNF682, ZNF112, ZNF578, ZNF446, ZNF724, ZNF382, ZNF223, ZNF439, ZNF607, ZNF571, ZNF286A, ZNF347, ZNF548, ZKSCAN1, ZNF140, ZNF215, ZNF888, ZFP1, ZNF677, ZNF627, ZNF234, ZFP57, ZNF195, ZNF586, RPSA2, ZNF615, ZNF383, ZNF180, PRDM7, ZNF799

Column: Supplemental_Table_S3.xlsx-Primary_targets-KZFP
Caption: the lowest false detection rate [FDR] and designated the remainder as potential secondary targets (**Supplemental Table S3**)
Genes (282): ZNF548, ZNF140, ZNF746, ZNF595, ZNF891, ZNF264, ZNF586, ZNF799, ZFP30, ZNF234, ZNF761, ZNF34, ZKSCAN1, ZNF485, ZNF267, ZNF845, ZNF528, ZNF662, ZNF726, ZNF285, ZFP57, ZNF599, ZNF304, ZNF614, ZNF92, ZNF780B, ZNF671, ZNF624, ZNF699, ZNF222, ZNF562, ZNF331, ZNF141, ZNF189, ZNF23, ZNF124, ZNF74, ZKSCAN5, RBAK, ZNF554, ZNF880, ZNF235, ZNF471, ZNF836, ZNF226, ZNF547, ZNF266, ZNF8, ZNF157, ZNF789, ZNF582, ZNF354B, ZNF468, ZNF630, ZNF587B, ZNF354A, ZNF93, ZNF626, ZNF714, ZNF37A, ZNF705D, ZIK1, ZNF587, ZNF684, ZNF786, ZNF615, ZNF558, ZNF320, ZNF263, ZNF415, PRDM9, ZNF823, ZNF383, ZNF527, ZNF334, ZNF350, ZIM3, ZNF41, ZNF790, ZNF324, ZNF577, ZNF563, ZNF254, ZNF665, ZNF607, ZNF808, ZNF155, ZNF136, ZNF26, ZNF394, ZNF433, ZNF227, ZNF133, ZNF382, ZNF431, ZNF461, ZNF727, ZNF780A, ZNF510, ZNF75D, ZNF621, ZNF613, ZNF705A, ZNF728, ZNF492, ZNF440, ZNF570, ZFP14, ZNF354C, ZNF519, ZNF302, ZNF544, ZNF256, ZNF567, ZNF569, ZNF676, ZNF419, ZNF251, ZNF160, ZNF701, ZNF443, ZNF2, ZNF805, ZNF549, ZNF566, ZFP1, ZNF484, ZNF10, ZNF669, ZNF135, ZNF852, ZNF514, ZNF253, ZNF627, ZNF30, ZNF879, ZNF337, ZNF597, ZNF429, ZNF77, ZNF43, ZNF33A, ZNF625, ZKSCAN3, ZNF596, ZNF674, ZNF616, ZNF420, ZNF134, ZNF430, ZNF3, ZNF215, ZNF500, ZNF17, ZNF286A, ZNF175, ZKSCAN4, ZNF846, ZNF211, ZNF214, ZNF287, ZNF282, ZNF470, ZNF878, ZNF205, ZNF460, ZNF250, ZNF154, ZNF100, ZNF559, ZNF7, ZNF284, ZNF747, ZNF749, ZNF33B, ZNF454, ZNF57, ZFP69, ZNF202, ZNF480, ZNF841, ZNF230, ZNF610, ZNF552, ZNF506, ZNF573, ZNF525, ZNF317, ZNF417, ZNF283, ZNF493, ZNF45, ZNF583, ZFP82, ZKSCAN2, ZNF792, ZNF765, ZNF248, ZNF132, ZKSCAN7, ZNF425, ZNF257, ZNF12, ZNF223, ZNF736, ZNF723, ZNF611, ZNF667, ZNF681, ZNF564, ZNF90, ZNF212, ZNF578, ZNF670, ZNF347, ZNF418, ZNF695, ZNF184, ZNF398, ZNF850, ZNF14, ZNF85, ZNF81, ZNF705B, ZNF490, ZNF225, ZNF585A, ZNF675, ZNF600, ZNF442, ZNF530, ZNF708, ZNF641, ZKSCAN8, ZNF324B, ZNF585B, ZNF479, ZNF793, ZNF776, ZNF197, ZNF441, ZNF707, ZNF732, ZNF730, ZNF69, ZNF529, ZNF534, ZNF180, ZNF584, ZNF273, ZNF436, ZNF486, ZNF766, ZNF682, ZNF679, ZNF561, ZNF224, ZNF791, ZNF737, ZNF677, ZNF18, ZNF556, ZNF101, ZNF716, ZNF782, ZNF777, ZNF432, ZNF483, ZNF445, ZFP69B, ZNF181, ZNF28, ZNF543, ZFP90, ZNF813, ZNF778, ZNF680, ZNF606, ZNF605, ZNF649, ZNF84, ZNF772
